Paper: PMC9890340
Gene lists read by software from the paper's tables and supplementary files (Rummagene). Names were converted to human gene symbols, whatever the organism studied; row order is not kept.

Column: jast-64-6-1199.nxml--Genes
Caption: detect the gene’s mRNA level. Shanghai Shenggong Biotechnology Co., Ltd. synthesized the RT-PCR primers (**Table 1**)  List of primer sequences used for qRT-PCRAPOHAKT1AMPKACC1PPARGACSL1ELOVL6FASLPLGAPDH
Genes (8): ELOVL6 APOH PPARG ACSL1 AKT1 FAS LPL GAPDH
